Paper: PMC4265756
Source: Rummagene, which extracts columns of genes from supplementary tables. Genes are given as human symbols even where the study used another organism, and not in the table's order.

Column: supp_bio.20149761_Table_S4.xlsx-CADHESOME1C-Unnamed_1
Caption: Supplementary Material
Genes (168): ACP1, ARVCF, MSN, PIK3R1, CDH3, PIK3CA, TIAM1, CDH2, PRKCD, WASL, ROCK1, CAMSAP3, ADD3, MYO6, RAPGEF1, ARHGAP35, NECTIN1, DIAPH1, PTPN12, CSK, CDH24, CDH10, NECTIN4, CTNNA1, PTPRJ, SYK, VCL, CTNNA2, CDH19, PTPN14, CSNK1E, DYNC1H1, LPP, CDH20, ABL1, ITGA3, RACGAP1, PRKCE, DLC1, ECT2, PPP2CA, ACTR3, RDX, TRPV4, WIPF2, GNA12, CASP3, CDH9, PTPN11, PIP5K1C, MYH10, CGNL1, PAK1, ZYX, ADAM9, DLG5, PSEN1, CDC42, PTPRT, TJP2, JUP, CTNNB1, VASP, TRPC4, CDH6, ERBIN, MET, ARHGAP5, ABI2, SDC1, FER, AKAP5, ILK, EGFR, SRC, PTK2B, LMO7, CBLL1, CDH18, ITGB1, RAP1A, TRIP6, KRIT1, PLEKHA7, CDH11, SCRIB, EZR, CLIP1, EPB41, CD151, ENAH, ADD1, TRIOBP, ACTB, CDH15, ARHGAP12, MYO7A, AJAP1, ACTN4, CDH22, PTEN, TJP1, ARHGAP21, LIMA1, PDZD2, SDCBP, IQGAP1, SHROOM3, CTTN, ABI1, WASF1, SIPA1L3, SVIL, PARD3, MYH9, FBLIM1, SSX2IP, TUBA1B, VIM, TRIO, NF2, NUMB, PTPRF, RAPGEF2, AJUBA, MAPK8, CAPN1, CTNND2, PTPRU, NECTIN2, FYN, PALLD, SPTBN1, CDH12, ANK3, RAC1, SORBS3, CDH5, ACTN1, CDH4, NECTIN3, AFDN, ARHGAP32, KEAP1, CTNND1, PTPN6, PTPN1, TLN1, DLG1, RHOA, PKP4, CSNK2A1, PRKD1, ADAM10, CDH1, PTPRM, PKD1, LIN7A, PIK3R3, SORBS1, SHC1, CDH8, PTPRK, VEZT, CDH7, CTNNA3, MAGI1, WASF2

Column: supp_bio.20149761_Table_S4.xlsx-CADHESOME1C-Unnamed_3
Caption: Supplementary Material
Genes (89): PLEKHA7, MAGI1, DIAPH1, RAPGEF2, ITGB1, SDC1, PTK2B, LIN7A, CTTN, PDZD2, MYO7A, KEAP1, DLC1, CLIP1, LIMA1, CASP3, IQGAP1, PPP2CA, TUBA1B, TLN1, PIK3R1, PIK3CA, PAK1, GNA12, ANK3, DLG1, VEZT, DYNC1H1, WASL, ADAM9, MET, ACTB, SHROOM3, FER, ACP1, TRPC4, PTPRJ, PARD3, CAPN1, PIK3R3, EGFR, SDCBP, CAMSAP3, CDH1, RAPGEF1, ITGA3, PTEN, TIAM1, SIPA1L3, SYK, SVIL, ARHGAP12, EPB41, ROCK1, PRKD1, AFDN, LMO7, ARHGAP21, CD151, PSEN1, CBLL1, TRIO, MYO6, AKAP5, WIPF2, PALLD, RAP1A, DLG5, PIP5K1C, PTPN14, MAPK8, SHC1, SSX2IP, ARHGAP32, ILK, ACTR3, RACGAP1, TRIOBP, CGNL1, NUMB, VIM, AJAP1, KRIT1, ECT2, ADAM10, PTPRF, PKD1, TRPV4, SPTBN1
